Gene lists read by software from the paper's tables and supplementary files (Rummagene). Names were converted to human gene symbols, whatever the organism studied; row order is not kept.

Genes (20): SEMA6D, STX1A, GRIK1, SNAP25, LIMK1, PI15, MYOF, DOCK10, HMBS, MFGE8, PNPO, CRISPLD2, ATP1A2, EIF4H, ABCA8, SNCAIP, LMO3, COL1A2, GABRA3, CLIP2
Column: 13041_2015_168_MOESM5_ESM.xlsx-Sheet1-S1_Table_Primers_used_for_quantitative_real-time_PCR_validation_of_differentially_expressed_genes

Genes (75): ROBO2, SMAD2, BMPER, LHX1, BCL2, RET, KIF26B, GZF1, NPNT, SMAD3, FOXC1, PBX1, CTNNBIP1, MYC, CER1, GDF11, MAGED1, TSHZ3, RARA, FGF2, BDNF, VEGFA, BMP7, SLIT2, SALL1, SMAD9, NOG, EPCAM, GLI3, SFRP1, WNT4, CRLF1, FAT4, EYA1, GATA3, FGF1, SMAD7, HES1, SMAD6, DLG1, DCHS1, HOXB7, PKD2, SMAD5, LGR4, BMP4, CD44, FOXJ1, SMO, FOXD1, FGFR1, AGT, PTCH1, SOX9, FOXC2, RARB, CAT, SMAD4, LAMA5, SIM1, SDC1, ILK, CTNNB1, GPC3, BASP1, HOXD11, PAX2, SOX8, SDC4, BMP2, SIX4, CITED1, SMAD1, ARG2, OSR1
Column: 13041_2015_168_MOESM8_ESM.xls-GO0001657SortedFC_txt-Unnamed_2

Genes (28): ATP6V0A1, SRPX, CYBA, RAB32, ATP6V1E2, RAB31, ATP6V1G2, ATP6V1A, ATP6V1F, RAB7A, ATP6V0D1, ATP6V1D, RAB43, ATP6V1C1, ATP6V0A2, RAB34, ATP6V0E2, ATP6V0B, ATP6V1H, NOS2, CORO1A, ATP6V1B1, RAB38, ATP6V1B2, ATP6V0E1, ATP6V1G1, ATP6V0D2, ATP6V1E1
Column: 13041_2015_168_MOESM8_ESM.xls-GO0090382_csvSortedFC_txt-SYMBOL

Genes (13): KIF3B, RHOA, MAP10, KIF11, AURKB, TPR, NEK2, RACGAP1, MAP9, KIF23, FLNA, CHEK2, ARHGEF10
Column: 13041_2015_168_MOESM8_ESM.xls-GO0090307_csvSortedFC_txt-SYMBOL

Genes (12): DNAJB1, APOE, PSMC5, SORL1, DNAJB6, BAG5, DNAJB2, CDC34, HSPA1B, CLU, SNCAIP, SACS
Column: 13041_2015_168_MOESM8_ESM.xls-GO0090083_csvSortedFC_txt-SYMBOL

Genes (12): CRYM, SLC5A6, SLC1A4, SLC19A2, NHERF1, CTNS, SLC7A9, SLC6A8, SLC25A26, FOLR3, SLC19A1, SLC46A1
Column: 13041_2015_168_MOESM8_ESM.xls-GO0072337_csvSortedFC_txt-SYMBOL

Genes (76): RARA, SMAD7, PBX1, SDC4, FGFR1, SIM1, FOXC2, RET, SMO, FGF1, LHX1, FOXD1, SOX8, PAX2, PKD1, DCHS1, EPCAM, SMAD3, BMP7, HOXB7, SFRP1, ROBO2, EYA1, PKD2, ARG2, WNT4, BASP1, ILK, DLG1, CITED1, GDF11, CTNNBIP1, SMAD5, CRLF1, MAGED1, LGR4, CAT, KIF26B, MYC, CD44, SMAD6, LAMA5, BMPER, SMAD1, FOXJ1, SMAD4, FOXC1, VEGFA, SIX4, PTCH1, BDNF, FAT4, CER1, CTNNB1, SMAD2, HES1, SDC1, AGT, GATA3, GLI3, FGF2, OSR1, NPNT, SLIT2, BMP4, SALL1, SOX9, TSHZ3, BMP2, GZF1, SMAD9, RARB, BCL2, HOXD11, NOG, GPC3
Column: 13041_2015_168_MOESM8_ESM.xls-GO0072164_csvSortedFC_txt-SYMBOL; 13041_2015_168_MOESM8_ESM.xls-GO0072163_csvSortedFC_txt-SYMBOL

Genes (105): BCL2, KIF26B, PDGFB, FGF1, SMAD3, PKD1, SMAD9, SDC4, FOXD1, SMAD1, GATA3, LIF, BASP1, HOXB7, FGF2, RARA, SMAD2, FOXJ1, SMAD6, AGT, AQP11, CTNNB1, LGR4, RET, SLIT2, FGFR1, IRX1, AQP1, LHX1, MTSS1, DLL1, JAG1, WNT7B, SFRP1, HES5, HOXD11, DCHS1, BMP4, PTPRO, FOXC2, MAGI2, SIX4, EPCAM, SMAD4, PAX2, PBX1, HEYL, SDC1, KLHL3, LAMA5, IRX2, GDF11, KLF15, CER1, CAT, SMAD7, SMO, ILK, MEF2C, IQGAP1, FOXC1, TSHZ3, GPC3, EYA1, ACAT1, YAP1, SMAD5, MYC, WNT4, PKD2, BDNF, CD24, GZF1, SIM1, AHI1, DLG1, PODXL, CRLF1, BMP7, CTNNBIP1, MAGED1, BMP2, BMPER, FAT4, CD44, SOX9, SALL1, PROM1, STAT1, NOTCH1, NPNT, CITED1, OSR1, LAMB2, WWTR1, ROBO2, NOG, ARG2, IRX3, VEGFA, SOX8, GLI3, HES1, PTCH1, RARB
Column: 13041_2015_168_MOESM8_ESM.xls-GO0072073_csvSortedFC_txt-SYMBOL

Genes (12): NLGN2, ANK3, NLGN1, NRXN2, NLGN3, IL1RAPL1, SPTBN1, PTEN, LRP4, PTPRD, NLGN4X, NRXN1
Column: 13041_2015_168_MOESM8_ESM.xls-GO0071709_csvSortedFC_txt-SYMBOL

Genes (13): SOD1, NFE2L2, NQO1, FBLN5, PRDX1, SOD2, BMP7, PRDX2, FANCC, MT3, CCS, ATP7A, PARK7
Column: 13041_2015_168_MOESM8_ESM.xls-GO0071450_csvSortedFC_txt-SYMBOL; 13041_2015_168_MOESM8_ESM.xls-GO0019430_csvSortedFC_txt-SYMBOL; 13041_2015_168_MOESM8_ESM.xls-GO0071451_csvSortedFC_txt-SYMBOL

Genes (12): SMAD4, HES1, LRP6, RBPJ, CTNNB1, ISL1, NACA, BMP4, PITX2, SOX9, EYA1, TBX1
Column: 13041_2015_168_MOESM8_ESM.xls-GO0061323_csvSortedFC_txt-SYMBOL

Genes (16): NOTCH1, MSX1, HEY1, TWIST1, RTN4, BMP2, HAS2, TGFBR3, EFNA1, RBPJ, HEY2, TGFB2, SMAD4, HEYL, ADAM15, SNAI2
Column: 13041_2015_168_MOESM8_ESM.xls-GO0060317_csvSortedFC_txt-SYMBOL

Genes (9): ROCK1, ITGB1, CXCL12, LEP, ITGA4, PODXL2, CCL25, VCAM1, GOLPH3
Column: 13041_2015_168_MOESM8_ESM.xls-GO0050901_csvSortedFC_txt-SYMBOL

Genes (18): TRIB1, AIF1, SF1, HMOX1, PPARD, CTNNBIP1, NPR3, MFN2, IL12A, NDRG2, IGFBP5, NPR1, VIP, ANG, ILK, OGN, COMT, IGFBP3
Column: 13041_2015_168_MOESM8_ESM.xls-GO0048662_csvSortedFC_txt-SYMBOL

Genes (16): NLGN1, PTPRD, PEX11A, PTEN, LRP4, ANK3, NLGN3, PEX16, NRXN2, CLIP3, SPTBN1, NLGN4X, PEX19, NLGN2, NRXN1, IL1RAPL1
Column: 13041_2015_168_MOESM8_ESM.xls-GO0044091_csvSortedFC_txt-SYMBOL

Genes (73): TRAF6, ID3, BGLAP, DICER1, LAMA5, LRP4, ITGA6, BMPR1A, PAM, ITGB4, NGFR, PDGFRA, BMP2, ADM, NFIC, PERP, TWIST1, DLX1, SDC1, SOSTDC1, BSG, HDAC2, COL1A1, OSR1, IFT88, JAG2, TNC, EDNRA, TCF7L2, WNT7B, PITX2, TGFB3, APC, EDARADD, TBX1, TUFT1, MYO5A, AXIN2, EDN1, CA2, BAX, CHUK, BMP7, GLI3, BCL2L11, BMP4, GLI2, AQP1, HDAC1, TGFB2, ACVR2B, FOXC1, GAS1, NF2, BCOR, TP63, CTNNB1, FST, BCL11B, RUNX2, LEF1, COL1A2, TNFRSF11B, LAMB1, SMO, ALPL, ANKRD11, FAM20C, LRP6, CTNNA1, MSX1, ZNF22, TFAP2A
Column: 13041_2015_168_MOESM8_ESM.xls-GO0042476_csvSortedFC_txt-SYMBOL

Genes (13): LSM14A, NLRX1, IRF7, MAVS, DDX60, TSPAN6, IFIH1, C1QBP, RIGI, BIRC2, IRF3, BIRC3, ZC3HAV1
Column: 13041_2015_168_MOESM8_ESM.xls-GO0039528_csvSortedFC_txt-SYMBOL

Genes (27): SALL1, NOTCH1, GPC3, BMP4, TWIST1, CTNNB1, LRP6, MSX1, SALL3, MED1, PTCH1, ZBTB16, RPGRIP1L, PITX2, BMPR1A, HOXD9, RSPO2, HOXD10, CHD7, SMARCA4, GNAS, DICER1, RARB, WNT7A, WNT3, AFF3, OSR1
Column: 13041_2015_168_MOESM8_ESM.xls-GO0035137_csvSortedFC_txt-SYMBOL

Genes (19): IRF1, LYN, TYRO3, TICAM2, PDPK1, NR1D1, RAB7B, LGR4, CACTIN, NR1H3, NFKBIL1, PELI1, IRF7, DAB2IP, BIRC2, TIRAP, BIRC3, F2RL1, ARRB2
Column: 13041_2015_168_MOESM8_ESM.xls-GO0034121_csvSortedFC_txt-SYMBOL

Genes (14): PTEN, MIF, IRF7, STAT5A, KITLG, SIRT1, MEF2C, THRA, CDKN2A, ADAM17, ANXA1, SELENOS, MAEA, BCL2
Column: 13041_2015_168_MOESM8_ESM.xls-GO0033032_csvSortedFC_txt-SYMBOL

Genes (17): KDM6B, JMJD6, KDM5B, KDM1A, KDM6A, KDM7A, PHF2, KDM2B, KDM8, KDM4C, UTY, KDM4A, H4C15, RIOX1, KDM5C, KDM2A, KDM5D
Column: 13041_2015_168_MOESM8_ESM.xls-GO0032452_csvSortedFC_txt-SYMBOL

Genes (10): HMBS, LIPT1, LIAS, SDHAF2, NNAT, CTH, NMT1, NDUFAB1, NMT2, GAD1
Column: 13041_2015_168_MOESM8_ESM.xls-GO0018065_csvSortedFC_txt-SYMBOL

Genes (38): B4GALT1, PLCD4, TRIM9, DOC2A, CACNA1C, CDK5, SYT1, TRIM36, CDK5R2, CACNA1G, SDF4, STXBP1, CLTRN, RAPGEF4, SCAMP5, ZP3, SYT4, ADRA2A, PKDREJ, GLRB, SYT6, PCSK4, RAP1B, CACNA1H, SYT3, RIMS2, NOTCH1, REST, RIMS1, STX1A, PLCB1, VAMP3, RPH3AL, SYT7, STXBP3, PPP3CB, STX2, VAMP7
Column: 13041_2015_168_MOESM8_ESM.xls-GO0017156_csvSortedFC_txt-SYMBOL

Genes (23): PCDHB3, PCDHB10, AJUBA, KIFAP3, PCDHB4, PCDHGB4, PCDHB2, PCDHGC3, ARVCF, PCDHB16, CDH13, PCDHB6, DCHS1, CDH23, CDH22, NLGN1, CDH2, NRXN1, FXYD5, CDH1, PCDHB9, PCDHB5, ATP2C1
Column: 13041_2015_168_MOESM8_ESM.xls-GO0016339_csvSortedFC_txt-SYMBOL

Genes (22): ATP6V0A1, ATP6V1F, ATP6V1E1, ATP5MC3, ATP6V0D2, ATP6V1H, ATP6V0B, ATP1A2, ATP6V1B1, ATP6V1A, ATP6V0E2, ATP5F1A, ATP5MC2, ATP6V1C1, ATP6V0A2, ATP6V0E1, ATP6V1B2, ATP5F1B, ATP6AP1, ATP6V1E2, ATP5MC1, ATP6V0D1
Column: 13041_2015_168_MOESM8_ESM.xls-GO0015991_csvSortedFC_txt-SYMBOL; 13041_2015_168_MOESM8_ESM.xls-GO0015988_csvSortedFC_txt-SYMBOL

Genes (12): SDF4, ERCC4, FEN1, MFAP4, ERCC3, GPX1, ERCC1, ERCC2, ERCC5, CAT, MC1R, SCARA3
Column: 13041_2015_168_MOESM8_ESM.xls-GO0009650_csvSortedFC_txt-SYMBOL

Genes (19): BCAT2, ACADSB, DLD, IVD, BCAT1, BCKDHB, AUH, MCCC1, DBT, ACAD8, HIBADH, ACAT1, HMGCL, ALDH6A1, HIBCH, HSD17B10, MCCC2, BCKDHA, BCKDK
Column: 13041_2015_168_MOESM8_ESM.xls-GO0009083_csvSortedFC_txt-SYMBOL

Genes (11): QRFPR, KISS1R, SORCS3, NPY5R, TACR3, NMUR2, NPFFR2, SSTR2, SORCS1, GPR83, SORCS2
Column: 13041_2015_168_MOESM8_ESM.xls-GO0008188_csvSortedFC_txt-SYMBOL

Genes (39): ATP6V1D, ATP6V0A2, CLTC, ATP6V1E2, HEPH, STEAP3, ATP6V1G2, ATP6V0E2, LMTK2, TTYH1, RAB11B, ATP6V1A, PICALM, FTL, ATP6V1H, FTH1, SLC40A1, ATP6V1C1, ATP6V0D2, ATP6V0A1, ATP6V1F, DNM2, ATP6V1B1, ATP6V0D1, TF, MCOLN1, ATP6V1B2, ATP6V1G1, ATP6V0B, SLC25A37, IREB2, SLC11A2, SNX3, SLC39A14, ATP6V1E1, SFXN1, TFRC, ATP6V0E1, STEAP2
Column: 13041_2015_168_MOESM8_ESM.xls-GO0006826_csvSortedFC_txt-SYMBOL

Genes (40): COL5A2, COL3A1, ANOS1, MFAP5, LUM, CHI3L1, MUC4, LAMA1, COL11A2, FBLN1, COL5A1, PXDN, COL12A1, COL1A2, COL4A6, FBN1, MGP, ELN, TUFT1, LAMC1, EFEMP2, FBN3, COL8A2, COL4A2, COL24A1, COL1A1, LAMA4, IMPG2, TFPI2, COL11A1, BGN, COL9A2, FBLN2, COL4A5, COL4A1, FBN2, COL27A1, LAMB1, COL9A1, COL14A1
Column: 13041_2015_168_MOESM8_ESM.xls-GO0005201_csvSortedFC_txt-SYMBOL

Genes (20): SOCS5, ATXN2, ARF4, GRB2, FER, EFEMP1, SHC1, TNK2, PLSCR1, YES1, HBEGF, ITGA5, TGFA, EGF, LINGO1, SNX1, SNX4, SNX2, VAV3, VAV2
Column: 13041_2015_168_MOESM8_ESM.xls-GO0005154_csvSortedFC_txt-SYMBOL

Genes (14): CAPN3, GCA, CAPN5, CAPN2, CAPN9, CAPN10, CAPNS1, CAPN15, CAPN6, CAPN1, PEF1, SRI, CAPN7, PDCD6
Column: 13041_2015_168_MOESM8_ESM.xls-GO0004198_csvSortedFC_txt-SYMBOL

Genes (77): CRLF1, KIF26B, AGT, FGFR1, MYC, EPCAM, LGR4, CAT, SALL1, FOXD1, BMP2, SMO, SDC4, SMAD5, FOXC1, RET, SMAD7, PTCH1, LHX1, BMPER, FOXC2, CTNNBIP1, SOX9, NPNT, FAT4, MAGED1, CER1, ILK, ROBO2, BCL2, TSHZ3, BDNF, PAX2, SMAD4, ARG2, FOXJ1, SDC1, VEGFA, SMAD6, OSR1, DCHS1, PKD1, GZF1, CD44, GLI3, EYA1, SIX4, PKD2, CITED1, GDF11, CTNNB1, BMP4, SOX8, GPC3, HOXD11, FGF1, FGF2, SLIT2, RARB, DLG1, SMAD3, PBX1, SMAD1, RARA, HES1, SIM1, SFRP1, BMP7, ZBTB16, NOG, SMAD2, LAMA5, HOXB7, SMAD9, WNT4, GATA3, BASP1
Column: 13041_2015_168_MOESM8_ESM.xls-GO0001823_csvSortedFC_txt-Unnamed_2

Genes (16): TSPAN6, NLRX1, BIRC2, IRF7, BIRC3, DDX60, BCL2L11, IFIH1, C1QBP, RIGI, IRF3, BAD, MAVS, LSM14A, ZC3HAV1, BCL2L1
Column: 13041_2015_168_MOESM8_ESM.xls-GO0098586_csvSortedFC_txt-SYMBOL

Paper: PMC4657290
